Paper: PMC8847833
Source: Rummagene, which extracts columns of genes from supplementary tables. Genes are given as human symbols even where the study used another organism, and not in the table's order.

Column: main.nxml--Sample; main.nxml--Samples
Caption: The surface contact angle of six groups of coals was measured and recorded in **Table 3**  Surface contact angle information. (Modified from Table 1 of [1])C1C2C3C4C5C6
Genes (5): C2 C3 C4A C5 C6
